Paper: PMC10362710
Gene lists read by software from the paper's tables and supplementary files (Rummagene). Names were converted to human gene symbols, whatever the organism studied; row order is not kept.

Column: 12964_2023_Article_1199.pdf-4-Downstream_regulators
Genes (7): AURKA PIK3CD AGO3 GADD45G FZD3 RBM17 LRP6
